Paper: PMC9677726
Gene lists read by software from the paper's tables and supplementary files (Rummagene). Names were converted to human gene symbols, whatever the organism studied; row order is not kept.

Column: fpubh-10-967125.nxml--Unnamed_1
Caption: loading values, CR, Cronbach's alpha, rho_A, and AVE are according to acceptable criteria (80). **Table 6**  Reliability and convergent validity of the study constructs (moderation)ANX1ANX2ANX3ANX4ANX5FOC1FOC2FOC3FOC4FOC5FOC6FOC7MF1MF2MF3MF4MF5SP1SP2SP3SP4
Genes (11): SP1, ANXA1, FGF16, ANXA4, SP2, ANXA2, SP3, FEN1, SP4, ANXA5, ANXA3
